Paper: PMC8754614
Source: Rummagene, which extracts columns of genes from supplementary tables. Genes are given as human symbols even where the study used another organism, and not in the table's order.

Column: ECAM2022-3747285.nxml--Gene
Caption: considered to be core targets of DSS in the treatment of IS (Figure 6(b), **Table 4**  Drug targets of IS. (The average degree value is 8.670412, and the average medium is 0.20796.)MAPK1SRCPIK3R1HRASAKT1RHOARAC1HSP90AA1RXRAFN1MAPK8ESR1MAPK14NCOA1CREBBPIGF-1ALDOARAP1AB2MPLGF2ARG1CTSDPPARACDATYMSNOS3DUTNT5MG6PD
Genes (29): AKT1, ALDOA, ARG1, B2M, CDA, CREBBP, CTSD, DUT, ESR1, F2, FN1, G6PD, HRAS, HSP90AA1, MAPK1, MAPK14, MAPK8, NCOA1, NOS3, NT5M, PIK3R1, PLG, PPARA, RAC1, RAP1A, RHOA, RXRA, SRC, TYMS
